Paper: PMC12179736
Source: Rummagene, which extracts columns of genes from supplementary tables. Genes are given as human symbols even where the study used another organism, and not in the table's order.

Column: main.nxml-Table_1-Gene
Genes (10): AKR1C2, CYP11A1, CYP17A1, CYP19A1, CYP7B1, HSD17B3, HSD3B2, SRD5A1, STAR, SULT2A1
